Paper: PMC5458666
Gene lists read by software from the paper's tables and supplementary files (Rummagene). Names were converted to human gene symbols, whatever the organism studied; row order is not kept.

Column: supp_3.3.e156_Table_e-3.docx-0-Gene_symbol
Caption: Data Supplement
Genes (35): AKAP9, ARHGEF25, AVIL, B4GALNT1, BAZ1A, CLIP2, DNAI3, ELL, HLA-B, IL17RB, ITIH3, KANK2, KANK3, KRT1, LAMB4, LARS2, LMTK2, LRP1, LRWD1, PCBP4, PEX1, PLSCR4, PTPRZ1, SLC25A26, SLC27A1, SLC38A3, SUGP2, TCF15, TRIM50, TYK2, USE1, WIF1, ZAN, ZNF804B, ZSWIM4
